Paper: PMC12669264
Source: Rummagene, which extracts columns of genes from supplementary tables. Genes are given as human symbols even where the study used another organism, and not in the table's order.

Column: 10495_2025_2193_MOESM1_ESM.xlsx-Supplemental_Table5-Gene
Genes (362): AATF, ABCC10, ACOT9, ACTR1A, ADA, ADAM19, ADAMTS1, ADCY1, ADGRE5, ADSL, AEN, AKR1B1, ALAS1, ALDH5A1, ALDOA, AP2M1, APOC3, AQP6, AQR, ARF4, ARPC1B, ARPC2, ARPC5L, ASNS, ATG101, ATG3, ATP13A1, ATP1B3, ATR, AVEN, B4GALT5, BATF3, BAX, BCAP31, BIN3, BMS1, BRMS1, C1QA, C1QB, C2, C3, CALHM2, CAP1, CASP1, CASP4, CAVIN3, CBR3, CCT3, CCT4, CCT6A, CCT7, CCT8, CD2BP2, CD48, CDC123, CDC34, CDC37, CDR2L, CEBPG, CFB, CHPF2, CHST15, CIAPIN1, CKLF, CLIC1, COPS3, CORO1A, CR2, CREB3, CRELD2, CRIP1, CRLF3, CSK, CSTF2, CTSV, CXCL1, CXCL6, CXCR4, CYBC1, CYFIP1, CYP3A4, CYRIB, DAP3, DDB2, DDOST, DDRGK1, DDX41, DDX49, DEF8, DEK, DIMT1, DLGAP2, DLGAP4, DNMT1, DPH2, EDA, EED, EHBP1L1, EIF2B4, ELF4, EMC8, EMP3, ENO2, ENTPD1, EPB41L2, EPM2A, EXOSC10, EXOSC8, EZH2, FADD, FADS3, FAM76A, FAM89B, FANCG, FAS, FDPS, FES, FIBP, FKBP11, FLII, FTSJ1, FXYD5, GAPDH, GBP2, GEMIN4, GMPPA, GMPPB, GNB2, GNL2, GPSM2, GREB1, GSTA3, GTF2E2, GYPA, HARS1, HCLS1, HEATR1, HEXB, HIF1A, HK1, HNF4A, HNRNPAB, HNRNPR, HOMER3, HPRT1, HSPA14, INPP5D, INTS8, IRAK1, ISG20L2, ITGA5, ITGAM, JPT1, KARS1, KCNJ2, KHNYN, KIAA0930, KLF15, KLF9, KPNA2, LAMC1, LAPTM5, LGALS1, LMAN2, LRRK1, LSP1, LTB, MAN2B1, MANF, MAP2K1, MAP3K8, MAP4K4, MAP7D1, MARCKSL1, MCMBP, MICAL1, MICALL1, MICALL2, MICB, MIOS, MRAS, MRPL17, MUS81, MVP, MYDGF, MYO1F, MYO9B, N4BP1, NAA10, NARF, NAT10, NECAP2, NFKBIE, NGLY1, NIBAN1, NOL11, NOP14, NRDC, NSF, NSUN5, NT5DC2, NUP107, NUP37, NUP85, NXT1, OGFOD1, OSBPL3, OSGEP, P2RX5, P2RY13, P3H1, PAK2, PANK2, PARP12, PCGF3, PDCD10, PFDN6, PFKFB2, PFKFB3, PGAP6, PGLS, PHLDA2, PIK3CG, PLEKHF1, PLEKHO2, PLK2, PLP2, PMS1, POLR3C, PPIB, PPT1, PRAF2, PRC1, PRDX4, PREB, PRMT2IP, PROCR, PRPF31, PRR5L, PSMA6, PSMA7, PSMB4, PSMC4, PSMD2, PSMD4, PTEN, PTP4A3, PUS1, PXDN, PYCARD, PYGL, RAC2, RALY, RASSF1, REEP4, REXO4, RFTN1, RGS19, RHBDF2, RHOC, RHOG, RNF7, RORA, RPL36, RPS19, RPS21, RPS3, RPS6KA3, RRP8, RSU1, RTRAF, S100A10, S100A11, S100A4, SAC3D1, SDCBP, SDF2L1, SEC11A, SEC24D, SELPLG, SERPINA3, SFXN3, SH2B3, SHC1, SIPA1, SLA, SLC1A4, SLC37A1, SLC75A1, SMARCAL1, SMPD2, SND1, SNF8, SQOR, SQSTM1, SSNA1, SSR2, STK10, STK4, STMN3, STX10, STX4, STX6, SUPT20H, SYT11, TAF10, TAF12, TALDO1, TCF3, TCIRG1, TEAD4, TFIP11, TGFBI, THBD, THOC1, THUMPD2, TIMP1, TLR1, TM4SF5, TMEM258, TMSB10, TNFAIP3, TNFAIP8, TNFRSF1A, TNFRSF1B, TOR4A, TPD52L2, TPST1, TRA2A, TRABD, TRIB3, TRIM10, TRIM27, TRIM38, TRPM6, TSPO, TTC13, TUBA1A, TUBA1B, TUBA4A, TUBB6, TWF2, TXNDC9, TXNL4B, UBAC1, UBE2J1, UBFD1, UCP2, USB1, USP3, UTP14A, UXT, VASH1, VCP, VEGFC, WDR46, XPO6, YARS1, YIPF1, ZNF207, ZNF35, ZPR1

Column: 10495_2025_2193_MOESM1_ESM.xlsx-Supplemental_Table6-Genes
Genes (165): A1CF, ABAT, ABCC2, ABCC6, ACADL, ACADM, ACADSB, ACO1, ACSF2, ACSM3, ACSS3, ADH6, AFM, AGMAT, AGPAT3, AKR7A3, ALDH1L1, ALDH3A2, ALDH4A1, ALDH6A1, ALDH8A1, ALDOB, AOC1, APOM, ARG2, ATP6V0E2, AZGP1, BBOX1, BHMT2, BPHL, CALML3, CALML4, CDHR2, CDHR5, CES2, COLEC11, CRYM, CTH, CUBN, CYP2B6, CYP3A7, CYP4A11, DAO, DCXR, DDC, DIO1, DIP2C, DPEP1, DPYS, EHHADH, ENTPD5, EPHX2, ETNK2, F11, FABP1, FBP1, FMO1, FMO4, FTCD, FUT3, FUT6, G6PC1, GAL3ST1, GATM, GBA3, GGH, GIPC2, GJB1, GK, GLUD1, GLYAT, GPD1, GRTP1, GSTA1, HADH, HAO2, HGD, HNF1A, HPD, HPN, IL17RB, KCNJ15, KCNK5, KHK, KL, L2HGDH, LRRC19, MACROD1, MAP7, MGAM, MSRA, MTTP, NHERF4, NQO2, NUDT6, PAH, PAQR5, PBLD, PCK1, PCK2, PCSK1N, PCYT2, PECR, PEPD, PIPOX, PKLR, PLG, PLPPR1, PRODH, PRODH2, PROZ, PSAT1, PXMP2, RAB11FIP3, RAB29, RALYL, RGN, RIDA, RNF186, RUNDC3B, SERPINA6, SERPINF2, SFXN1, SH3GL2, SH3YL1, SHMT1, SLC13A1, SLC13A2, SLC13A3, SLC16A4, SLC17A1, SLC17A3, SLC22A11, SLC22A13, SLC22A5, SLC22A6, SLC22A7, SLC22A8, SLC25A10, SLC27A2, SLC28A1, SLC34A1, SLC37A4, SLC47A1, SLC4A4, SLC5A12, SLC5A2, SLC6A13, SLC7A7, SLC7A9, SLCO4C1, SLIT2, SUGCT, TKFC, TLN2, TM7SF3, TREH, TRHDE, TRPM3, TTC38, TUBAL3, UPB1, USP2, VIL1, XPNPEP2
